Paper: PMC7559201
Source: Rummagene, which extracts columns of genes from supplementary tables. Genes are given as human symbols even where the study used another organism, and not in the table's order.

Column: 13073_2020_785_MOESM2_ESM.xlsx-Table_S18-Gene_Symbol
Caption: MARBLES (TD n = 44, ASD n = 44) and EARLI (TD n = 3**2**)  Additional file 2: Table S1. Subject characteristics in relation to outcome at 36 months. Table S2. Subject characteristics table by subject. Table S3. Associations between ASD diagnosis, global CpG methylation, and the proportion of nRBCs. Table S4. ASD DMRs identified in discovery males with annotation and covariate association. Table S5. ASD DMRs identified in discovery females with annotation and covariate association. Table S6. ASD DMRs identified in males are maintained with adjustment for nRBC proportion. Table S7. ASD DMR methylation is associated with diagnosis after adjustment for all cord blood cell types. Table S8. ASD DMRs adjusting for sex identified in all discovery subjects with annotation and covariate association. Table S9. ASD DMRs identified in replication males with annotation and covariate association. Table S10. ASD DMRs identified in replication females with annotation and covariate association. Table S11. ASD DMRs adjusting for sex identified in all replication subjects with annotation and covariate association. Table S12. ASD DMRs replicate by region overlap with an independent computational method. Table S13. DMR methylation assayed by WGBS correlates with DMR methylation assayed by bisulfite pyrosequencing. Table S14. ASD DMRs replicate by region overlap with an independent sample set. Table S15. ASD DMRs replicated by region overlap with an independent sample set. Table S16. ASD DMRs replicated by differential methylation in an independent sample set. Table S17. ASD DMRs associated with autism severity among ASD subjects in multiple sample sets. Table S18. Replicated DMR and DMB genes with annotation. Table S19. ASD DMRs replicate by gene overlap with conservative mapping. Table S20. ASD DMBs identified in discovery males with annotation. Table S21. ASD DMBs identified in discovery females with annotation. Table S22. ASD DMBs identified in replication males with annotation. Table S23. ASD DMBs identified in replication females with annotation. Table S24. ASD DMB genes replicate in independent sample sets and overlap with DMR genes
Genes (1325): AACS, AAK1, AASS, ABCA5, ABCC12, ABCG1, ABHD2, ABRA, ACAN, ACO1, ACOT12, ACSF3, ACTR3B, ACTRT1, ACVR1C, ACVR2A, ADAM20, ADAMTS15, ADAMTS18, ADAMTS20, ADAMTS3, ADAMTS5, ADAMTS6, ADAMTSL1, ADAMTSL2, ADCY5, ADCY8, ADD1, ADGRE1, ADGRG4, ADGRG7, ADGRL4, ADISSP, ADRA1D, AFAP1L2, AFF2, AGK, AGXT, AHNAK, AJAP1, AK9, AKAP6, AKAP8, ALDH1A3, ALG10, ALG10B, ALKAL1, ALOX12, AMBP, AMER1, AMER3, ANGPT1, ANK1, ANKLE2, ANKRD18A, ANKRD30A, ANKRD33, ANKRD33B, ANKRD50, ANKRD9, ANKS1B, ANLN, ANO10, ANO2, ANO4, ANOS1, ANXA1, ANXA3, AP5M1, APBA1, APC2, APLN, APPL2, AR, AREG, ARHGAP15, ARHGAP18, ARHGAP20, ARHGAP21, ARHGAP5, ARHGAP6, ARHGAP8, ARHGEF3, ARHGEF4, ARID1B, ARID3A, ARL5B, ARL6, ARL8B, ARRDC2, ARSJ, ASAP1, ASTN2, ASXL3, ATF7IP2, ATL2, ATP11B, ATP1B3, ATP6V1H, ATP8A1, ATRNL1, ATXN7L3B, AUTS2, B3GALT1, BAIAP2L1, BANF2, BCL11B, BCL2, BCL2L10, BCL2L13, BCOR, BCORL1, BICD1, BLID, BMP1, BMP3, BMPER, BNC2, BNIP5, BPI, BRD4, BRI3, BRINP1, BRS3, BRWD3, BTBD3, BTC, C11orf58, C1D, C1QL1, C1QTNF7, C1orf87, C1orf94, C7orf25, CA8, CAAP1, CABLES1, CABP7, CACNA1A, CACNA2D1, CACNG8, CACUL1, CADPS, CALCRL, CAMTA1, CAPN6, CASK, CBLB, CBLL2, CBLN2, CBLN4, CCDC102B, CCDC141, CCDC177, CCDC178, CCDC22, CCDC88C, CCDC92, CCND2, CCNE2, CCNH, CCNQ, CCT8L2, CD1D, CD34, CD40LG, CD5, CD6, CDC14C, CDCA7L, CDH11, CDH12, CDH13, CDH18, CDH2, CDH20, CDH6, CDH7, CDKAL1, CDKL5, CDRT15L2, CEACAM18, CELF6, CELSR1, CELSR2, CEP15, CEP192, CEP295NL, CEP78, CFAP161, CFAP299, CFAP418, CFAP47, CFTR, CGGBP1, CHD9, CHL1, CHRM1, CHRNA9, CHST15, CHST2, CHSY1, CHSY3, CIBAR1, CIDEB, CIMIP2C, CIMIP5, CINP, CISD1, CITED1, CKMT2, CLCN4, CLDN10, CLDN23, CLDN34, CLIC4, CLINT1, CLRN2, CLRN3, CLSTN1, CMKLR1, CMTM3, CMTM4, CNBD1, CNEP1R1, CNGA2, CNKSR3, CNTF, CNTLN, CNTN1, CNTN4, CNTN5, CNTN6, CNTNAP2, CNTNAP3, CNTNAP5, COBL, COL4A2, COL8A1, COPRS, CORO2B, COX7B2, CPED1, CPNE8, CPQ, CPXCR1, CPXM1, CPXM2, CREB5, CRIM1, CRIPTO3, CRNN, CRYBB2, CRYZ, CSGALNACT1, CSMD1, CSMD2, CSMD3, CSTF2T, CSTF3, CTAGE1, CTAGE15, CTBP2, CTNNA3, CTNND1, CTNND2, CTSO, CTSV, CTTNBP2, CUL4B, CUX2, CWC22, CWH43, CXXC5, CXorf51A, CXorf51B, CYB5R2, CYLC2, CYP17A1, CYP26A1, CYP2J2, CYRIA, CYTH1, CYTIP, DAAM1, DAB2IP, DACH2, DAD1, DAP, DAPK1, DCAF4L2, DCAF5, DCAF8L1, DCANP1, DCBLD2, DCDC1, DCDC2C, DCLK2, DCN, DDC, DDI1, DDX3Y, DDX51, DDX53, DEFB115, DENND3, DEXI, DGKB, DGKI, DHFR2, DIAPH2, DIP2A, DIP2C, DKK1, DLX2, DLX4, DMRT1, DMRTA1, DNAH9, DNAJC24, DOCK1, DOCK11, DOK5, DPP10, DRC1, DSCAML1, DTNBP1, DUSP9, DYNC1I1, E2F3, E2F7, EBF2, EBF3, EBF4, ECHDC1, ECRG4, EDA, EDA2R, EDIL3, EDN1, EDN2, EEPD1, EFHB, EFHC2, EFNA5, EFNB1, EGR2, EHBP1, EIF3D, ELAPOR2, ELF4, ELFN2, ELN, ELOVL4, ELP3, EMB, EML1, EML6, EN2, ENDOV, ENGASE, ENPP6, ENTREP1, EPAS1, EPHA3, EPHA4, EPHA6, EPHA7, EPHB1, EPHB4, ERAS, ERC2, ERCC4, ERI1, ESRP2, ESRRB, ESRRG, ESX1, ESYT2, ETAA1, ETV1, EVL, EXOC3, EYA4, F11, FAM107B, FAM133A, FAM135B, FAM13C, FAM163B, FAM3C, FAM47A, FAM47B, FAM47C, FAM53B, FAM9A, FANCF, FARP1, FAT1, FAT3, FAT4, FBLN5, FBLN7, FBXL17, FBXO7, FGF1, FGF12, FGF13, FGF16, FGF20, FGF3, FGFR2, FHIP1A, FIBCD1, FIGN, FMR1, FOLH1, FOXB1, FOXC1, FOXD4L5, FOXG1, FOXI2, FOXK1, FOXP2, FPGT, FREM3, FRMPD2, FRMPD3, FRMPD4, FSHR, FSTL4, FTHL17, FUCA1, FUNDC1, FZD1, G2E3, GABRA2, GABRB2, GABRB3, GABRG1, GADD45A, GADL1, GAL, GALC, GALNT5, GALR1, GAP43, GAREM1, GARIN6, GAS2L3, GASK1B, GATB, GBX1, GC, GCFC2, GDF7, GFRA1, GFRA2, GGACT, GIMAP6, GLI2, GLI3, GLRA2, GLRX3, GLUD2, GLYAT, GMCL1, GMPR, GNA14, GNAQ, GNG4, GNPDA2, GOLGA3, GOLGA6L2, GOLIM4, GOLPH3, GPAM, GPAT3, GPBP1, GPD2, GPR101, GPR135, GPR143, GPR146, GPR157, GPR160, GPR6, GPR68, GPR82, GPRIN3, GRAMD4, GRB10, GRB14, GRHL1, GRHL3, GRIA1, GRIA3, GRID2, GRIK1, GRIK2, GRIK4, GRIN2A, GRIP1, GRM3, GRWD1, GRXCR1, GSC, GSE1, GSG1L, GTF2A1, GUCY1A2, GXYLT1, GYPB, GYPC, HACE1, HAO1, HAPSTR1, HCN1, HCRTR2, HDAC8, HDX, HECA, HELB, HGSNAT, HHIPL2, HIC1, HIPK3, HIVEP3, HMGCS1, HMGN5, HNRNPD, HNRNPF, HOXB1, HPCAL1, HPF1, HPGD, HS2ST1, HS3ST1, HS3ST3A1, HS3ST4, HSBP1, HSD17B3, HSD17B4, HSPA12B, HTR1A, HTR1B, HTR1E, HTR1F, HTR2C, HTR3A, HTR6, HVCN1, IDO2, IDS, IGFBP3, IGSF1, IL15, IL17REL, IL1RAPL1, IL1RAPL2, IMP4, IMPG1, INHBB, INIP, INPP4B, INSIG1, INSL6, INSYN2A, IPCEF1, IPO11, IPO5, IRF4, IRX1, ISG20, ITGA6, ITGAM, ITM2A, JPH2, JPH3, KANK1, KAZN, KCNC2, KCND2, KCNF1, KCNH5, KCNH7, KCNH8, KCNJ18, KCNK1, KCNK9, KCNN2, KCNV1, KCTD15, KCTD8, KCTD9, KDELR1, KDR, KHDRBS2, KIAA0408, KIAA0825, KIAA1210, KIAA1614, KIAA1958, KIF16B, KIF1A, KIF21A, KLF12, KLF4, KLF8, KLHDC4, KLHL13, KLHL14, KLHL17, KLHL24, KLHL29, KLHL4, KLK4, KLLN, KMT5A, KRTAP19-8, KYNU, LAMA2, LAMC3, LAMP2, LANCL2, LANCL3, LAPTM5, LASP1, LCE5A, LDAH, LDB2, LDLRAD4, LEF1, LGMN, LGSN, LHCGR, LHFPL3, LHPP, LHX6, LHX8, LIMK1, LINGO1, LIPI, LIPJ, LMBRD1, LOC102724428, LPIN1, LPIN2, LRAT, LRFN2, LRFN5, LRIG1, LRP1B, LRRC30, LRRC3B, LRRC4C, LRRC70, LRRCC1, LRRK2, LRRTM1, LRRTM3, LRRTM4, LRTM1, LUZP2, LUZP4, LYL1, MAD1L1, MAGEA4, MAGEA6, MAGEB16, MAGEB18, MAGEB2, MAGEC2, MAGED2, MALRD1, MAML1, MAMLD1, MANBA, MANEA, MAOA, MAP2, MAP2K6, MAP3K13, MAP4K3, MAP7D3, MAPK6, MAPK9, MARK2, MAST3, MAT2B, MB21D2, MBL2, MBOAT1, MBP, MC2R, MC3R, MC4R, MC5R, MCPH1, MCTP1, MDGA2, MECP2, MED13L, MED6, MELTF, MEP1B, METRNL, MEX3B, MFHAS1, MGAT4C, MGMT, MGST2, MID1, MID2, MIER3, MIS18BP1, MKRN3, MLC1, MMADHC, MMD, MME, MMP16, MN1, MNMIP1, MOS, MOSPD1, MPHOSPH6, MPO, MRC2, MREG, MSI2, MSL3, MSN, MSR1, MSRA, MTERF1, MTM1, MTMR1, MTMR12, MTMR2, MTMR8, MTNR1B, MTUS2, MUC19, MVB12B, MYADM, MYL10, MYO16, MYO1F, MYO6, MYOF, MYOG, NAALADL2, NAF1, NAGK, NALF2, NANOS1, NANS, NASP, NAV3, NBPF9, NCAN, NCAPG2, NCOR2, NDC80, NDN, NDST3, NDUFA8, NDUFS4, NDUFS7, NEBL, NEK10, NEK6, NELL1, NF2, NFIB, NFIC, NFIX, NIM1K, NIPAL3, NKAIN3, NKD1, NLGN3, NMT1, NMUR2, NNAT, NNMT, NOL4, NOVA1, NPAS3, NPBWR1, NPIPA7, NPY1R, NR0B1, NR2E3, NRARP, NRBF2, NRG2, NRIP1, NRSN1, NRXN1, NTF3, NTS, NUAK1, NUBPL, NUP50, NUP62CL, NXPE2, OCRL, ODF1, OLFM2, ONECUT1, OPCML, OPN1LW, OPRD1, OPRK1, OR2V2, OR4E1, OR7A10, OR7A17, OR9Q1, ORC5, OSR1, OTOGL, OTOR, OTX2, OVCH1, OXGR1, PABPC4L, PACRGL, PAGE1, PALMD, PAM, PAPPA2, PARP11, PARP4, PAWR, PAX5, PAX7, PBX1, PCARE, PCDH11X, PCDH15, PCDH17, PCDH19, PCDH7, PCDHGA3, PCLO, PCMTD1, PCP4, PCSK1N, PCSK2, PDE1A, PDE4DIP, PDE7A, PDE9A, PDGFC, PDGFRA, PDHA2, PDLIM4, PDZRN4, PELI2, PENK, PGAM4, PGD, PGK1, PGRMC1, PHACTR1, PHEX, PHF21B, PHF3, PHLPP1, PHYHIP, PID1, PIGQ, PIK3R1, PIN1, PIWIL1, PJA1, PJA2, PKIA, PKP2, PLA2G2A, PLAC8, PLB1, PLCL1, PLEKHA7, PLEKHB1, PLEKHD1, PLEKHG3, PLP2, PLPP3, PLS3, PLXDC2, PLXNA2, PLXNC1, PMAIP1, PNOC, POLQ, POM121L12, POT1, POTEA, POU1F1, POU2AF2, POU3F4, PPARGC1A, PPFIA4, PPFIBP2, PPIP5K2, PPP1CB, PPP1R2C, PPP2R3A, PPP4R3C, PRDM2, PRDM9, PRDX4, PREPL, PRKCD, PRKCE, PRKCG, PRKD1, PRKN, PRMT6, PRMT8, PRMT9, PRNP, PROK2, PRR20A, PRR23E, PRR32, PRRG1, PSD3, PSME4, PSRC1, PSTPIP1, PTCHD1, PTPRD, PTPRG, PTPRM, PTPRQ, PTPRZ1, PUDP, PWWP3B, PXDN, PXDNL, PYDC2, PYGB, QTGAL, RAB12, RAB18, RAB28, RAB3C, RAB40C, RAB6D, RAD51AP2, RAF1, RAG2, RAI2, RALYL, RANBP6, RAP1GAP2, RAPGEF2, RASEF, RASGEF1C, RB1CC1, RBFOX1, RBFOX3, RBM19, RCOR2, RD3, REG1A, REG1B, RERE, RERGL, RESF1, REV3L, RFLNA, RFPL4B, RGMA, RGMB, RGPD1, RGS1, RGS3, RGS6, RGS7, RGS7BP, RHOH, RIC8B, RILPL2, RIN3, RIPPLY3, RLIM, RND3, RNF146, RNF150, RNF180, RNF213, RNMT, RORA, RPA4, RPE, RPGRIP1L, RPL10L, RPS16, RPS24, RPS6KA2, RRAGA, RRAGC, RSPH10B2, RSPO3, RSRC1, RTN4, RXRA, RYR2, SACK1B, SALL3, SAMD11, SAMD5, SAMTOR, SARDH, SASH1, SASH3, SATB1, SC5D, SCAF11, SCGB1A1, SCGN, SCML1, SCML2, SCPEP1, SCRG1, SCRT2, SCYL3, SDC3, SEC22A, SELENOP, SEM1, SEMA3E, SEMA6D, SETD7, SFSWAP, SGCG, SGCZ, SH2D4A, SH3BGRL, SH3BP5, SH3GL2, SHANK2, SHISA6, SHISA9, SHOC1, SHROOM2, SIGIRR, SIK3, SIN3B, SIPA1L2, SIX3, SKAP2, SKOR2, SKP1, SLC15A4, SLC18A2, SLC22A31, SLC22A4, SLC22A6, SLC22A9, SLC24A2, SLC24A5, SLC27A6, SLC2A5, SLC30A10, SLC38A1, SLC38A11, SLC39A12, SLC45A1, SLC4A7, SLC52A3, SLC5A7, SLC68A1, SLC6A1, SLC6A11, SLC6A15, SLC7A3, SLC7A9, SLC8A1, SLCO3A1, SLCO4C1, SLCO5A1, SLITRK2, SLITRK6, SMAD7, SMIM24, SMOC2, SMS, SNCAIP, SNRK, SNRPF, SNRPN, SNTB1, SNTG1, SNX12, SNX16, SOCS1, SORCS1, SORL1, SOX10, SOX11, SOX18, SOX2, SOX6, SOX8, SPACA3, SPANXD, SPANXN1, SPANXN3, SPANXN4, SPATA16, SPATA19, SPATA31A5, SPATA31D1, SPATA31G1, SPIN4, SPNS2, SPNS3, SPRY1, SPRY2, SPRY4, SRC, SREK1IP1, SRGAP2B, SRPK1, SRPRB, SRPX, SSBP2, SSX1, ST6GAL1, ST6GAL2, ST8SIA2, ST8SIA4, STARD8, STMN2, STOM, STON2, STPG2, STS, STX6, SUCNR1, SUDS3, SUPT20HL2, SV2B, SYN3, SYNPR, SYT1, SYT10, SYT14, TAC4, TAPT1, TAS1R2, TAS2R41, TASL, TASP1, TBC1D32, TBC1D9, TBL1X, TBX18, TBX22, TCERG1L, TCF4, TCF7, TCIM, TCTN1, TDRD12, TECRL, TECTA, TESMIN, TEX11, TEX13C, TEX47, TFAP2B, TFDP2, TFEC, TFF2, TGFBR2, TGIF2LX, THRAP3, THSD7A, TIMM21, TIMP3, TINAGL1, TKT, TLE4, TLR4, TMC3, TMCC3, TMCO4, TMEFF2, TMEM106B, TMEM131, TMEM132B, TMEM132C, TMEM17, TMEM178A, TMEM178B, TMEM200C, TMEM244, TMEM40, TMEM45A, TMEM47, TMEM51, TMEM74, TMSB4Y, TMTC1, TNFAIP8, TNFRSF1B, TOGARAM2, TOP2B, TOX, TOX2, TPM4, TPPP, TPTE, TRAF3IP2, TRAM1L1, TRAPPC9, TRIB1, TRIL, TRIP11, TRPM3, TSHZ2, TSPAN3, TSPAN9, TSPYL5, TSPYL6, TTC8, TTLL11, TUBA3E, TUSC3, TUT7, TWIST1, TXLNB, TYRP1, UBE2NL, UBE3A, UBQLN2, UFM1, UGCG, UGT8, UNC5C, UNC80, UPRT, USH2A, USP25, USP31, USP36, USP51, USP7, UST, UTY, UVRAG, UXS1, VAMP3, VASH1, VAV2, VCX, VCX3A, VEGFD, VKORC1L1, VMA21, VPREB1, VPS13D, VPS37C, VSTM5, VTA1, VWC2, VWC2L, WBP1L, WDR18, WIF1, WIPI1, WNT11, WNT16, WSCD2, WWOX, XPO6, YJU2B, YTHDC2, ZAN, ZAP70, ZBP1, ZBTB16, ZBTB43, ZC3H8, ZC4H2, ZDHHC11, ZDHHC15, ZFP36L1, ZFP37, ZFPM2, ZFYVE26, ZIC1, ZIC3, ZKSCAN2, ZNF124, ZNF180, ZNF184, ZNF229, ZNF267, ZNF32, ZNF322, ZNF618, ZNF665, ZNF675, ZNF682, ZNF703, ZNF716, ZNF726, ZNF737, ZP4, ZPLD1, ZRANB2, ZSCAN10, ZSWIM2, ZSWIM6, ZWINT, ZXDA

Column: 13073_2020_785_MOESM3_ESM.xlsx-Table_S36-Transcription_Factor
Caption: males and females from both the discovery and replication sets (Additional file 2: Table S20-S2**3**)  Additional file 3: Table S25. DMB gene functional enrichment for all comparisons. Table S26. DMR gene functional enrichment for all comparisons. Table S27. DMR gene functional enrichment for all comparisons with conservative mapping. Table S28. X-linked gene functional enrichment. Table S29. DMR gene ASD study enrichment for all comparisons. Table S30. DMR gene ASD study enrichment for all comparisons with conservative mapping. Table S31. Histone PTM and chromatin state enrichment for all, autosomal, and X-linked discovery males DMRs. Table S32. Histone PTM and chromatin state enrichment for all, autosomal, and X-linked discovery females DMRs. Table S33. Histone PTM and chromatin state enrichment for all, autosomal, and X-linked replication males DMRs. Table S34. Histone PTM and chromatin state enrichment for all, autosomal, and X-linked replication females DMRs. Table S35. CpG context enrichment for all, autosomal, and X-linked DMRs from all comparisons. Table S36. Transcription factor motif enrichment for all, autosomal, and X-linked DMRs from all comparisons. Table S37. Fetal Brain ChromHMM enrichment for top transcription factor motifs. Table S38. Post hoc power analysis
Genes (280): ASCL1, ATF1, ATF2, ATF3, ATF4, ATF7, ATOH1, BACH1, BACH2, BARX1, BATF, BCL11A, BCL6, BHLHE40, BHLHE41, BMAL1, CDX2, CDX4, CEBPA, CLOCK, CRX, CTCF, CTCFL, CUX1, CUX2, DDIT3, DLX3, DMRT1, DUX4, E2F1, E2F3, E2F4, E2F6, E2F7, EBF1, EBF2, EGR1, EGR2, EHF, ELF1, ELF3, ELF4, ELF5, ELK1, ELK4, EOMES, EPAS1, ERG, ESRRB, ETS1, ETV1, ETV2, ETV4, FLI1, FOSL1, FOSL2, FOXA2, FOXA3, FOXF1, FOXH1, FOXK1, FOXK2, FOXL2, FOXM1, FOXO1, FOXO3, FOXP1, GABPA, GATA1, GATA2, GATA4, GATA6, GFI1B, GFY, GLI3, GLIS3, GRHL2, GSC, HAND2, HIC1, HIF1A, HINFP, HLF, HNF1A, HNF1B, HNF4A, HOXA1, HOXA10, HOXA11, HOXA13, HOXA2, HOXA9, HOXB13, HOXB4, HOXC9, HOXD10, HOXD11, HOXD12, HOXD13, IRF1, IRF2, IRF3, IRF4, IRF8, ISL1, JUNB, JUND, KLF1, KLF10, KLF14, KLF3, KLF4, KLF5, KLF6, KLF9, LEF1, LHX1, LHX2, LHX3, MAFA, MAFB, MAFF, MAFK, MAX, MAZ, MEF2A, MEF2B, MEF2C, MEF2D, MEIS1, MITF, MNT, MYB, MYBL1, MYBL2, MYF5, MYNN, MYOD1, MYOG, NANOG, NEUROD1, NEUROG2, NF1, NFE2, NFE2L2, NFIL3, NKRF, NKX2-1, NKX2-2, NKX2-5, NKX3-1, NKX3-2, NKX6-1, NPAS2, NR1H4, NR2C2, NR2F6, NR4A1, NRF1, OLIG2, ONECUT1, OTX2, PAX6, PAX8, PBX1, PBX2, PBX3, PDX1, PGR, PHOX2A, PHOX2B, PITX1, PKNOX1, POU3F2, POU3F3, POU5F1, PPARA, PRDM1, PRDM10, PRDM14, PRDM15, PRDM9, PROP1, PTF1A, RARA, RARG, REPIN1, RFX1, RFX2, RFX5, RFX6, RORA, RORC, RUNX1, RUNX2, SCRT1, SF1, SIX1, SIX2, SIX4, SMAD2, SMAD3, SMAD4, SNAI2, SOX10, SOX15, SOX17, SOX2, SOX3, SOX4, SOX6, SOX9, SP1, SP2, SP5, SPDEF, SPI1, SPIB, SREBF2, STAT1, STAT3, STAT4, TBR1, TBX20, TBX21, TBX5, TBX6, TCF12, TCF21, TCF3, TCF4, TCF7, TEAD1, TEAD2, TEAD3, TEAD4, TFE3, TGIF1, TGIF2, THAP11, THRA, TP73, TWIST1, USF1, USF2, VDR, WT1, YY1, ZBTB12, ZBTB18, ZBTB33, ZEB1, ZEB2, ZFP3, ZFX, ZIC1, ZIC3, ZKSCAN1, ZNF136, ZNF16, ZNF165, ZNF189, ZNF263, ZNF264, ZNF317, ZNF322, ZNF382, ZNF41, ZNF415, ZNF416, ZNF467, ZNF519, ZNF528, ZNF652, ZNF669, ZNF675, ZNF692, ZNF7, ZNF711, ZSCAN22

Column: 13073_2020_785_MOESM3_ESM.xlsx-Table_S37-Motif
Genes (24): BACH2, E2F1, E2F4, E2F6, EBF1, GATA3, HIF1A, HINFP, HOXA2, KLF4, MAFK, PAX5, PAX6, PBX3, PGR, PKNOX1, POU3F2, RFX1, RORA, TBX20, VDR, ZNF322, ZNF519, ZNF675
